Source: Rummagene, which extracts columns of genes from supplementary tables. Genes are given as human symbols even where the study used another organism, and not in the table's order.

Genes (14): CINP HMGN5 MEOX1 TSGA10 IGF2BP3 SALL2 AKT1S1 ZNF280B HEYL ARHGEF16 YKT6 TP53 SRSF9 ATP8A1
Column: 41598_2017_Article_18112.nxml--Gene_Symbol
Caption: bovine whole transcriptome microarray was used to quantify and compare expression levels of over **4**  Microarray analysis, Persistent phase: Differentially regulated genes associated with regulation of cellular proliferation or apoptosisCINPTSGA10AKT1S1SALL2ATP8A1MEOX1ARHGEF16TP53YKT6HEYLZNF280BIGF2BP3HMGN5SRSF9

Paper: PMC5736604
